Paper: PMC5587868 (part 2 of 2)
Source: Rummagene, which extracts columns of genes from supplementary tables. Genes are given as human symbols even where the study used another organism, and not in the table's order.

Column: mmc1.xlsx-Shotgun_of_extract-Protein
Genes (632): A1CF, ABCD2, ABCF1, ACAA1, ACADM, ACADS, ACAT1, ACBD3, ACLY, ACOT1, ACOT7, ACOX1, ACSF2, ACSL3, ACSL4, ACTB, ACTN1, ACTN4, ACY1, ADAR, ADH5, ADK, AFP, AGFG1, AHCY, AHR, AHSA1, AIFM1, AIFM2, AIMP1, AIMP2, AKAP8, ALDH18A1, ALDH2, ALDH5A1, ALDOA, ALDOC, ALYREF, ANXA4, ANXA5, ANXA6, ANXA7, AP1B1, AP2A2, AP3B1, APEH, APEX1, API5, APMAP, APOB, APOE, ARCN1, ARF3, ARF4, ARF6, ARPC2, ARPC4, ARPC5, ASB16, ASGR1, ATG4B, ATP5ME, ATP5MG, ATP5MK, ATP5PD, ATP5PF, ATP5PO, ATRIP, ATXN10, BAG3, BAG6, BANF1, BCAM, BCAP31, BCCIP, BLVRB, BOLA2, BTAF1, BUB3, C1QBP, C6orf58, CALD1, CALR, CALU, CAND1, CAP1, CAPZB, CBR1, CBX3, CCAR2, CCN6, CCNK, CCS, CCT6A, CD59, CDC37, CDK1, CELF1, CERS2, CHD4, CHDH, CIAO2B, CISD2, CKAP4, CLIC1, CLU, CMC2, CNDP2, CNN3, CNPY2, CNPY3, COPA, COPB1, COPB2, COPE, COPG1, COPS6, COPS7B, COPS8, COPZ1, COQ8A, COX11, COX20, COX5A, COX5B, CPNE1, CPSF6, CPVL, CRIP2, CRK, CRYL1, CSE1L, CSNK2B, CTSA, CUTA, CYB5A, CYB5B, CYCS, DAD1, DARS1, DCXR, DDAH1, DDB1, DDOST, DDTL, DDX1, DDX17, DDX18, DDX21, DDX23, DDX3X, DDX46, DDX5, DECR1, DEK, DEUP1, DHCR7, DHRS2, DHX15, DHX9, DLD, DLEC1, DNAJC3, DNAJC7, DPP3, DPP4, DUT, ECH1, ECI1, ECI2, EEF1A1, EEF1B2, EEF1D, EEF1G, EEF2, EIF1, EIF3A, EIF3B, EIF3C, EIF3D, EIF3E, EIF3F, EIF3G, EIF3H, EIF3I, EIF3J, EIF3K, EIF3L, EIF3M, EIPR1, ELAVL1, ELOC, EPPK1, ERAP1, ERH, ERO1A, ERP29, ERP44, ETFA, ETFB, ETHE1, FABP1, FABP5, FAS, FBXO2, FDPS, FEN1, FKBP3, FKBP4, FKBP5, FLNA, FLNB, FN1, FTCD, FUBP1, FUBP3, FUS, FXN, G3BP1, G3BP2, G6PD, GAA, GALE, GALK1, GALM, GAMT, GANAB, GATB, GCAT, GCSH, GFPT1, GGH, GLOD4, GLRX3, GLRX5, GMDS, GNAS, GNL3, GPC3, GPT2, GRHPR, GSPT2, GSTK1, GSTO1, H1-0, H2AZ1, HACD3, HADHA, HADHB, HAGH, HAT1, HBB, HCFC1, HDGF, HEBP1, HEBP2, HEXB, HGD, HIBCH, HINT1, HINT2, HK2, HM13, HMGB1, HMGB2, HMGB3, HNMT, HNRNPC, HNRNPD, HNRNPF, HNRNPK, HNRNPL, HNRNPM, HNRNPR, HNRNPU, HPRT1, HSD17B10, HSPA5, HSPA8, HSPA9, HSPB1, HUNK, HYOU1, ICAM1, IDH3A, IGBP1, IGF2R, IGSF1, IKBIP, ILF2, ILF3, INF2, IPO4, IPO5, ISOC1, IST1, ITIH2, ITPA, KHSRP, KIF5B, KLC4, KPNB1, KTN1, LAMC1, LAP3, LASP1, LDHA, LETM1, LIN7C, LMAN1, LMAN2, LMNA, LMNB1, LMNB2, LMO7, LPP, LSM2, LSM3, MAGOHB, MANF, MAP2, MAP4, MATR3, MCCC2, MCM2, MCM3, MESD, MGME1, MGST2, MIEN1, MIF, MLEC, MOGS, MOV10, MSH2, MT-ATP6, MT-CO2, MT-CYB, MTCH2, MYH10, MYH9, MYL6, MYL6B, NAA15, NACA, NASP, NCEH1, NDRG1, NEDD8, NELFE, NEURL1, NFU1, NHP2, NIT2, NME1, NME2, NMT1, NONO, NOP2, NOP58, NPC2, NPLOC4, NPM1, NPM3, NQO1, NSUN2, NUCB1, NUDC, NUDT21, NUDT5, NUP54, NUP93, NUTF2, NXN, OAT, OGFR, OLA1, OPLAH, OTUB1, P4HA1, P4HB, PA2G4, PABPC1, PABPC4, PAFAH1B1, PARK7, PARP1, PCBP1, PCBP2, PCBP3, PCCB, PCLO, PCNA, PDCD5, PDE4D, PDIA3, PDIA4, PDIA6, PEBP1, PECR, PEG10, PEG3, PEPD, PFDN2, PFDN6, PGAM1, PGK1, PGM1, PGM3, PHB1, PHB2, PHGDH, PLCH1, PLEC, PLIN2, PLIN3, PLOD2, PLOD3, PLPBP, PLRG1, PMM2, PNPO, PNPT1, PON2, POTEJ, PPIA, PPIB, PPIL1, PPM1G, PPP1CB, PPT1, PRDX1, PRDX2, PRDX3, PRDX4, PRDX5, PRDX6, PREB, PRKDC, PRMT1, PRPF19, PRPS2, PSMD1, PSMD2, PSMD3, PSMD4, PSMD6, PSMD7, PSMD9, PSME1, PSME2, PSME3, PSMF1, PSPC1, PTBP1, PTPA, PTPRK, PUF60, PYCR2, PYGB, PYGL, PYGM, QDPR, QKI, RAB10, RAB1B, RAB2A, RAB5A, RAB7A, RAC1, RALY, RAN, RBBP4, RBM12, RBM14, RBM25, RBM39, RBM8A, RBMX, RBPMS, RCC1, RGS11, RHOA, RHOC, RNPS1, RPN1, RPN2, RRBP1, RRP1B, RTCB, RTN3, RTN4, RUVBL1, S100P, SAE1, SAFB, SAFB2, SAR1A, SARDH, SART3, SCFD1, SCN2A, SCP2, SCRIB, SCRN1, SDHA, SDHB, SEC13, SEPTIN9, SERPINA1, SET, SETX, SF3B1, SF3B2, SF3B3, SF3B6, SFPQ, SFXN1, SGTA, SHQ1, SKP1, SLC25A10, SLIRP, SMU1, SND1, SNRPD1, SNRPD2, SNTB1, SNX1, SNX5, SPAG1, SPTA1, SPTBN1, SRPK1, SRPRB, SRRM2, SRRT, SRSF1, SRSF2, SRSF3, SRSF5, SRSF9, SSBP1, SSRP1, STAT3, STAU1, STIP1, STMN1, STOM, STRAP, STRN3, STX4, STX7, SUGT1, SULT1A1, SULT2A1, SURF4, SYK, SYNC, SYNPO, TACO1, TAF15, TAPBP, TBCA, TBCB, TBL2, TERT, TGM2, THOP1, TIMM13, TIMM44, TIMM9, TJP2, TKT, TLN1, TMED5, TMED7, TMED9, TMX2, TOMM22, TOMM40, TOP1, TPD52L2, TPM3, TPM4, TPP1, TPR, TPT1, TRA2A, TRAP1, TRIM28, TRMT61A, TRPV3, TSFM, TSPAN6, TTC38, TUFM, TWF2, TYRP1, U2AF2, UAP1, UBA1, UBE2I, UBE2K, UBE2N, UBE2O, UCHL3, UFD1, UGDH, UMPS, UQCRB, UQCRC1, UQCRC2, UQCRH, VAMP3, VAPA, VAPB, VASP, VAT1, VDAC1, VDAC2, VDAC3, VPS29, VPS35, VPS4B, WDR1, WDR5, WDR77, XRCC5, XRCC6, XYLB, ZYX

Column: mmc1.xlsx-Shotgun_of_extract-Gene
Genes (1196): A1CF, A2M, AARS1, ABAT, ABCF1, ABHD14B, ACAA1, ACAA2, ACADM, ACADS, ACADSB, ACADVL, ACAT1, ACAT2, ACBD3, ACIN1, ACLY, ACO1, ACO2, ACOT1, ACOT7, ACOX1, ACP1, ACSF2, ACSL3, ACSL4, ACTB, ACTN1, ACTN4, ACTR2, ACTR3, ACY1, ADAR, ADH5, ADI1, ADK, AFG2A, AFP, AGFG1, AGMAT, AGXT, AHCY, AHNAK, AHR, AHSA1, AIFM1, AIFM2, AIMP1, AIMP2, AK2, AK3, AK4, AKAP8, AKR1A1, AKR1B1, AKR1B10, AKR1B15, AKR1C1, AKR1C2, AKR1C3, AKR7A2, ALB, ALDH18A1, ALDH1A1, ALDH1B1, ALDH2, ALDH3A2, ALDH4A1, ALDH5A1, ALDH6A1, ALDH7A1, ALDH9A1, ALDOA, ALDOC, ALYREF, AMOTL2, ANP32A, ANP32B, ANP32E, ANXA4, ANXA5, ANXA6, ANXA7, AP1B1, AP2A2, AP3B1, APEH, APEX1, API5, APMAP, APOB, APOE, APRT, ARCN1, ARF3, ARF4, ARF6, ARFGAP1, ARG2, ARHGAP18, ARHGDIA, ARPC2, ARPC4, ARPC5, ASB16, ASGR1, ASPSCR1, ASRGL1, ATAD3B, ATG4B, ATIC, ATP1A1, ATP1B1, ATP2A2, ATP5F1A, ATP5F1B, ATP5F1C, ATP5F1D, ATP5ME, ATP5MG, ATP5MK, ATP5PB, ATP5PD, ATP5PF, ATP5PO, ATP6V1A, ATP6V1B2, ATP6V1E1, ATP6V1G1, ATRIP, ATXN10, ATXN2L, BABAM1, BAG3, BAG6, BANF1, BCAM, BCAP31, BCCIP, BLVRA, BLVRB, BOLA2, BSG, BUB3, C1QBP, C3, C4A, CACYBP, CAD, CALD1, CALM2, CALR, CALU, CAND1, CANX, CAP1, CAPNS1, CAPRIN1, CAPZA1, CAPZA2, CAPZB, CARHSP1, CAT, CBR1, CBX3, CCAR2, CCNK, CCS, CCT2, CCT3, CCT4, CCT5, CCT6A, CCT7, CCT8, CD59, CDC37, CDK1, CELF1, CERS2, CES1, CES2, CFL1, CHD4, CHDH, CHMP4A, CHMP4B, CIAO2B, CISD2, CKAP4, CKB, CLDN2, CLIC1, CLTA, CLTC, CLUH, CMPK1, CNDP2, CNN3, CNP, CNPY2, CNPY3, COPA, COPB1, COPB2, COPE, COPG1, COPS6, COPS7B, COPS8, COPZ1, COQ8A, CORO1B, COX11, COX20, COX4I1, COX5A, COX5B, COX7A2, CPNE1, CPOX, CPSF6, CPVL, CRIP2, CRKL, CRYL1, CRYZ, CS, CSE1L, CSNK2B, CSTB, CTNNB1, CTNND1, CTSA, CTSB, CTSC, CTSD, CTSH, CTTN, CUTA, CYB5A, CYB5B, CYB5R3, CYCS, DAD1, DAP3, DARS1, DBI, DCTPP1, DCXR, DDAH1, DDB1, DDOST, DDT, DDTL, DDX1, DDX17, DDX18, DDX21, DDX23, DDX39A, DDX39B, DDX3X, DDX46, DDX5, DECR1, DEK, DEUP1, DHCR24, DHCR7, DHRS2, DHX15, DHX9, DIAPH1, DLAT, DLD, DLEC1, DLST, DNAH7, DNAJA1, DNAJA3, DNAJB1, DNAJB11, DNAJC3, DNAJC5, DNAJC7, DNAJC8, DNM1, DPP3, DPP4, DPYSL2, DPYSL4, DPYSL5, DSP, DUT, DYNC1H1, DYNC1I2, DYNC1LI1, DYNLL1, DYNLL2, DYNLRB2, DYNLT1, ECH1, ECHS1, ECI1, ECI2, EEF1A1, EEF1B2, EEF1D, EEF1G, EEF2, EFTUD2, EIF1, EIF2S2, EIF2S3, EIF3A, EIF3B, EIF3C, EIF3CL, EIF3D, EIF3E, EIF3F, EIF3G, EIF3H, EIF3I, EIF3J, EIF3K, EIF3L, EIF3M, EIF4A1, EIF4A2, EIF4A3, EIF4B, EIF4E, EIF4G1, EIF4G2, EIF5, EIF5A, EIF5B, EIF6, EIPR1, ELAVL1, ELOC, EML4, ENO1, ENOPH1, EPB41L2, EPHX1, EPPK1, EPRS1, EPS8L2, ERAP1, ERH, ERLIN1, ERLIN2, ERO1A, ERP29, ERP44, ESD, ETF1, ETFA, ETFB, ETHE1, EZR, FABP1, FABP5, FAH, FAHD2B, FAM114A1, FAM162A, FARSA, FARSB, FASN, FBL, FBXO2, FDFT1, FDPS, FDXR, FEN1, FGG, FH, FKBP10, FKBP1A, FKBP3, FKBP4, FKBP5, FLNA, FLNB, FN1, FTCD, FUBP1, FUBP3, FUS, FXN, G3BP1, G3BP2, G6PD, GAA, GAL3ST4, GALE, GALK1, GALM, GAMT, GANAB, GAPDH, GART, GATB, GBE1, GCAT, GCSH, GDI1, GDI2, GFPT1, GGH, GK3, GLB1, GLG1, GLO1, GLOD4, GLRX3, GLRX5, GLS, GLUD1, GMDS, GMPS, GNAS, GNB4, GNL3, GNPDA2, GORASP2, GOT2, GPC3, GPI, GPS1, GPT2, GRHPR, GSR, GSS, GSTK1, GSTO1, GTF2F1, H1-0, H1-3, H1-4, H2AC11, H2AZ1, H2BC12, H2BC26, H3-5, H4C1, HACD3, HADHA, HADHB, HAGH, HAT1, HBA2, HBB, HCFC1, HDGF, HDGFL2, HDLBP, HEBP1, HEBP2, HEXB, HGD, HIBADH, HIBCH, HINT1, HINT2, HK2, HLA-A, HMGB1, HMGB2, HMGB3, HMGCS1, HNMT, HNRNPA0, HNRNPA1, HNRNPA2B1, HNRNPA3, HNRNPAB, HNRNPC, HNRNPD, HNRNPDL, HNRNPF, HNRNPH1, HNRNPH3, HNRNPK, HNRNPL, HNRNPM, HNRNPR, HNRNPU, HNRNPUL1, HNRNPUL2, HPD, HPRT1, HS2ST1, HSD17B10, HSD17B11, HSD17B12, HSD17B2, HSD17B4, HSP90AA1, HSP90AB1, HSP90B1, HSPA1A, HSPA4, HSPA5, HSPA8, HSPA9, HSPB1, HSPD1, HSPE1, HSPH1, HUNK, HYOU1, IARS1, IARS2, ICAM1, IDH1, IDH2, IDH3A, IGBP1, IGF2BP1, IGF2BP2, IGF2R, IGFBP1, IGSF1, IKBIP, ILF2, ILF3, IMMT, IMPDH2, INF2, IPO4, IPO5, IQGAP2, ISOC1, IST1, ITGB1, ITIH2, ITPA, KARS1, KHDRBS1, KHSRP, KIF5B, KLC4, KPNA2, KPNA3, KPNA4, KPNB1, KRTCAP2, KTN1, LAMC1, LAP3, LASP1, LCP1, LDHA, LETM1, LETMD1, LGALS1, LGALS3, LIN7C, LMAN1, LMAN2, LMNA, LMNB1, LMNB2, LMO7, LONP1, LPP, LRPAP1, LRPPRC, LRRC47, LRRC59, LSM2, LSM3, LSS, LTA4H, LUC7L2, LYPLA1, LYPLA2, LYZ, MAGOHB, MANF, MAOA, MAP2K3, MAP4, MAPK1, MAPK3, MAPRE1, MARCKS, MAT1A, MAT2A, MATR3, MCCC2, MCM2, MCM3, MDH1, MDH2, MESD, METAP2, MGME1, MGST2, MIEN1, MIF, MIX23, MLEC, MOGS, MOV10, MPST, MRPL12, MRPL22, MRPL50, MRPS18A, MRPS7, MSH2, MT-ATP6, MT-CO2, MT-ND5, MTCH2, MTHFD1, MTHFD1L, MTTP, MYBBP1A, MYDGF, MYH10, MYH9, MYL12B, MYL6, MYL6B, NAA15, NACA, NANS, NAP1L1, NARS1, NASP, NCEH1, NDRG1, NDUFA12, NDUFA5, NDUFAF2, NDUFB4, NDUFS1, NDUFS2, NDUFS3, NDUFS4, NDUFV3, NEDD8, NELFE, NEU1, NFU1, NHERF1, NHP2, NIPSNAP1, NIPSNAP2, NIT2, NME1, NME2, NMT1, NNT, NONO, NOP2, NOP58, NPC2, NPEPPS, NPLOC4, NPM1, NPM3, NQO1, NSFL1C, NSUN2, NT5C2, NUCB1, NUCLEOLIN, NUDC, NUDT21, NUDT5, NUP155, NUP210, NUP54, NUP93, NUTF2, NXN, OAT, OGDH, OGFR, OLA1, OPLAH, OTUB1, OTULIN, P4HA1, P4HB, PA2G4, PABPC1, PABPC4, PAFAH1B1, PAFAH1B3, PAICS, PARK7, PARP1, PC, PCBD1, PCBP1, PCBP2, PCBP3, PCCB, PCK2, PCLO, PCMT1, PCNA, PCYOX1, PCYT2, PDAP1, PDCD5, PDCD6IP, PDE4D, PDHA1, PDHB, PDIA3, PDIA4, PDIA6, PDLIM1, PDLIM5, PDXDC1, PEBP1, PECR, PEG10, PEG3, PEPD, PES1, PFAS, PFDN2, PFDN6, PFKL, PFN1, PGAM1, PGD, PGK1, PGLS, PGM1, PGM3, PGRMC1, PGRMC2, PHB1, PHB2, PHGDH, PKLR, PKM, PLCH1, PLEC, PLIN2, PLIN3, PLOD2, PLOD3, PLPBP, PLRG1, PLS3, PMM2, PNP, PNPO, PNPT1, PON2, POR, POTEJ, PPA1, PPA2, PPAT, PPIA, PPIB, PPIL1, PPM1G, PPP1CB, PPP2CB, PPP2R1A, PPT1, PRDX1, PRDX2, PRDX3, PRDX4, PRDX5, PRDX6, PREB, PRKACA, PRKAR1A, PRKAR2A, PRKCSH, PRKDC, PRMT1, PRMT5, PRPF19, PRPF6, PRPF8, PRPS2, PRPSAP1, PSAP, PSAT1, PSMA1, PSMA2, PSMA3, PSMA4, PSMA5, PSMA6, PSMA7, PSMA8, PSMB1, PSMB4, PSMB5, PSMC2, PSMC3, PSMC5, PSMC6, PSMD1, PSMD11, PSMD12, PSMD13, PSMD14, PSMD2, PSMD3, PSMD4, PSMD6, PSMD7, PSMD9, PSME1, PSME2, PSME3, PSMF1, PSPC1, PSPH, PTBP1, PTGES3, PTPA, PTPN1, PTPRK, PUF60, PYCR1, PYCR2, PYGB, PYGL, PYGM, QDPR, QKI, QNG1, QPRT, RAB10, RAB1B, RAB2A, RAB5A, RAB7A, RAC1, RACK1, RAD23B, RALY, RAN, RANBP1, RANBP3, RANGAP1, RARS1, RAVER1, RBBP4, RBM12, RBM14, RBM25, RBM39, RBM8A, RBMX, RBMXL1, RBPMS, RCC1, RDX, REXO2, RHOA, RHOC, RNH1, RNPEP, RNPS1, RPL10, RPL10A, RPL11, RPL12, RPL13, RPL17, RPL18, RPL19, RPL21, RPL22, RPL23, RPL24, RPL27, RPL27A, RPL30, RPL31, RPL4, RPL5, RPL7A, RPL8, RPL9, RPLP0, RPLP2, RPN1, RPN2, RPRD1B, RPS10, RPS11, RPS12, RPS13, RPS14, RPS16, RPS17, RPS19, RPS2, RPS20, RPS25, RPS27A, RPS27L, RPS28, RPS3, RPS3A, RPS4X, RPS5, RPS6, RPS6KA3, RPS8, RPS9, RPSA, RRBP1, RRP1B, RSL1D1, RTCB, RTN3, RTN4, RTRAF, RUVBL1, RUVBL2, S100A1, S100P, SAE1, SAFB, SAFB2, SAMHD1, SAR1A, SARDH, SARS2, SART3, SCAMP2, SCAMP3, SCARB1, SCD, SCFD1, SCP2, SCRN1, SDAD1, SDHA, SDHB, SEC13, SEC16A, SEC22B, SEC23A, SEC24C, SEC24D, SEC31A, SEPTIN11, SEPTIN9, SERBP1, SERPINA1, SERPINH1, SET, SETSIP, SETX, SF1, SF3B1, SF3B2, SF3B3, SF3B6, SFPQ, SFXN1, SGTA, SH3GLB1, SHMT1, SHMT2, SHQ1, SIRT5, SKP1, SLC16A1, SLC25A1, SLC25A10, SLC25A13, SLC25A3, SLC25A4, SLC25A5, SLC2A1, SLC36A1, SLC39A14, SLC3A2, SLC7A5, SLIRP, SMU1, SND1, SNRNP200, SNRNP70, SNRPA1, SNRPB, SNRPC, SNRPD1, SNRPD2, SNRPE, SNRPF, SNTB1, SNU13, SNX1, SNX5, SOD1, SOD2, SORD, SORT1, SPATS2L, SPTA1, SPTAN1, SPTBN1, SPTLC1, SQOR, SREBF1, SRM, SRP9, SRPK1, SRPRB, SRRM2, SRRT, SRSF1, SRSF11, SRSF2, SRSF3, SRSF5, SRSF9, SSB, SSBP1, SSR1, SSR3, SSR4, SSRP1, STAT3, STAU1, STIP1, STMN1, STOM, STOML2, STRAP, STRN3, STX4, STX7, SUB1, SUCLG1, SUCLG2, SUGT1, SULT1A1, SULT1A3, SULT2A1, SUPT16H, SURF4, SYNCRIP, SYNPO, TACO1, TAF15, TALDO1, TAPBP, TARDBP, TARS1, TBCA, TBCB, TBL2, TCP1, TERF2IP, TF, TGM2, THOP1, THRAP3, THUMPD1, TIMCC, TIMM13, TIMM44, TIMM9, TJP2, TKFC, TKT, TLN1, TM9SF2, TM9SF4, TMED5, TMED7, TMED9, TMEM165, TMEM205, TMEM39A, TMPO, TMT1A, TMX2, TOMM22, TOMM40, TOMM70, TOP1, TOR1AIP1, TP53I3, TPD52L2, TPI1, TPM3, TPM4, TPP1, TPR, TPT1, TRA2A, TRAP1, TRIM28, TRMT61A, TRPV3, TSFM, TSLIG3B, TSPAN6, TST, TTC38, TTLL12, TUBA1B, TUBA8, TUBAL3, TUBB, TUBB2A, TUBB4B, TUBB6, TUFM, TWF2, TXN, TXNDC12, TXNDC17, TXNDC5, U2AF2, UAP1, UBA1, UBE2D3, UBE2I, UBE2K, UBE2L3, UBE2N, UBE2O, UBE2V1, UBQLN2, UBQLN4, UCHL3, UFD1, UGDH, UGGT1, UGP2, UMPS, UQCRB, UQCRC1, UQCRC2, UQCRFS1, UQCRH, USP14, USP5, USP7, UTRN, VAMP3, VAPA, VAPB, VARS1, VASP, VAT1, VCL, VCP, VDAC1, VDAC2, VDAC3, VIL1, VKORC1, VPS26A, VPS29, VPS35, VPS4B, WARS1, WDR1, WDR5, WDR77, XRCC5, XRCC6, XYLB, YARS1, YBX1, YBX3, YWHAB, YWHAE, YWHAG, YWHAH, YWHAQ, YWHAZ, ZCCHC3, ZNF207, ZYX
